Paper: PMC7168252
Source: Rummagene, which extracts columns of genes from supplementary tables. Genes are given as human symbols even where the study used another organism, and not in the table's order.

Column: biology-09-00004.nxml--Enzyme
Caption: the cancer-related regulatory pathways that modulate autophagy and tumorigenesis through Beclin 1 (Figure 1B–D; **Table 1**)  Beclin 1 modifications implicated in cancerHER2PGK1MK2/3DAPK3AMPKDAPK2EGFRBCR-ABLAktCK1p300
Genes (7): EGFR, DAPK2, EP300, PGK1, ABL1, ERBB2, DAPK3
